Paper: PMC8577341
Gene lists read by software from the paper's tables and supplementary files (Rummagene). Names were converted to human gene symbols, whatever the organism studied; row order is not kept.

Column: main.nxml--Nearest_gene
Caption: Baseline characteristics are listed in Table 1 and the top 20 SNPs listed in **Table 3**  Top 20 Single Nucleotide Polymorphisms with crude and adjusted P-values from the general replication cohortABOF5SURF4ATP1B1CCDC181FGGFGA
Genes (9): ADARB2, DRD1, ESRRB, ZNF474, ABO, INCENP, PCDH17, ID4, CSMD1

Column: main.nxml--Gene
Genes (7): SURF4, ABO, F5, ATP1B1, FGG, FGA, CCDC181
